Paper: PMC3810260
Source: Rummagene, which extracts columns of genes from supplementary tables. Genes are given as human symbols even where the study used another organism, and not in the table's order.

Column: BMRI2013-657259.pdf-3-Gene_name
Genes (24): CDC25B, BCL3, E2F3, CDK7, E2F4, ATM, TNFSF10, GADD45A, E2F6, XRCC4, ERCC4, TNFSF13B, CYP1A1, TNF, E2F2, CDKN2D, E2F5, XRCC5, ERCC1, TRAF6, TNFRSF14, TNFRSF17, BCL2, XRCC2
